Paper: PMC7538930
Source: Rummagene, which extracts columns of genes from supplementary tables. Genes are given as human symbols even where the study used another organism, and not in the table's order.

Column: 41467_2020_18873_MOESM4_ESM.xlsx-literature_support-Ligand_gene_symbol; 41467_2020_18873_MOESM4_ESM.xlsx-literature_support-Ligand_HGNC_ID
Caption: To facilitate the exploration of intercellular interactions, in 20**1**  Supplementary Data 1
Genes (829): SERPINA1, SAA1, SPN, NRG4, PF4, LAMA2, VCAN, PLG, NMB, LHB, CHAD, WNT6, FGF6, LAMB2, LGALS1, CCN1, ADM2, PNOC, SLITRK5, VIM, LEFTY2, TNFSF15, CD38, LPA, GAL, IFNA5, CD44, CNTN1, CCL14, CCK, AANAT, MIF, CCL7, IL32, CXCL13, GAST, NMU, SFRP2, INS, IFNK, WNT9A, DLL4, IFNA4, MICB, CRTAM, SFTPD, HRAS, SNCA, CP, TFF3, EBI3, INHBA, IFNA8, HP, COLQ, CD47, BMP4, TNFRSF14, IFNA10, EDN2, GLG1, CD34, TRH, IL1RAPL1, CCL11, RPS19, MEPE, MMP12, IFNA2, VEGFA, DSC1, IGFL3, ITGAV, CXCL1, GALP, ST6GAL1, IFNG, FSHB, LGI1, LACRT, SHANK1, IL17C, F13A1, PDGFD, POMC, BMP6, HSPG2, HHLA2, SERPINE1, CPAMD8, GRP, IL31, ANGPTL3, MUC1, EFNA3, IFNE, PODXL, EDA, CCL27, EFNB3, LTF, GPHA2, TNFSF11, MMP1, DSG2, IL5, PDPN, WNT16, COL5A1, LTBP1, MSTN, SEMA3A, ADAM7, SLIT1, IL24, LTB, C4BPA, NRG1, PTPRC, CD70, GREM1, FAT4, FGF13, ACE, CD177, NECTIN1, TSLP, LPL, SEMA4B, LEP, IL25, CCL25, IFNL3, RBP3, EFNB2, TF, CCL16, LGALS3BP, BSG, FGF7, DSC3, PTH2, WNT1, IFNL4, ICAM1, ROBO1, SLPI, PTPRM, IFNA17, C5, NPB, IL21, PF4V1, EREG, JAM3, PCNA, SEMA4G, SEMA3F, CD200, MBL2, CRIPTO, SLITRK3, CD96, CCL28, MMP13, NLGN2, NTN1, APOB, PODXL2, BTC, ADAM29, MCAM, TNFSF14, WNT4, PYY, CCL22, FGF17, PDGFA, ADAM9, RGMA, SLIT3, MLN, PDGFB, RBP4, IL20, CXCL11, S100A8, CD24, NPPA, FGF10, IFNL2, CEACAM8, LIN7C, ICOSLG, CXADR, AGRN, ZP3, NRTN, AHSG, COMP, HLA-F, ULBP2, COL4A2, SLITRK6, CEACAM1, SEMA4A, FZD8, SEMA5A, F7, EFNA2, CRH, NRG2, DKK2, PTGS2, IGFL2, BST2, COL2A1, CD274, GRN, KISS1, SOSTDC1, CCL23, IL11, CXCL16, CIRBP, GDF11, BMP7, TNF, AMH, DEFB4A, CLEC2A, OSTN, PLTP, ADIPOQ, KMT2E, ADCYAP1, IL1B, CD28, RLN2, LAMA3, CADM1, TIMP1, WNT3, FGF22, WNT5B, FGF5, GDF2, NTF4, INHA, PPBP, DKK1, NPS, FSTL1, NPPC, IL10, CD80, HGF, RNASE2, RGMB, AMELX, CCL1, IGF1, DSPP, CLEC2B, SECTM1, PDCD1LG2, LGALS9, EFEMP1, GDNF, EDN1, ITGB2, CXCL8, CAMP, ECM1, SLURP1, CXCL3, SPX, NECTIN2, ALB, CCL17, NECTIN3, PTDSS1, SDC2, CXCL9, NCR3LG1, SEMA6A, IFNA7, SERPINC1, UCN2, SLITRK1, PRL, GDF6, SLAMF1, GH2, GHRH, ROBO2, MFGE8, IFNA16, IL36RN, TCTN1, ADGRB1, ADAM10, SEMA4D, ANG, SOST, GZMB, NRG3, MST1, DKK4, CALR, FASLG, COL4A5, NPW, CCN3, NXPH2, RSPO1, CD48, BMP3, CCL26, CSF2, COL14A1, C1QB, TCN1, CXCL5, LEAP2, PECAM1, SLAMF7, FBLN1, CCL5, ALKAL1, EPHA4, EPCAM, S100A9, IFNA21, CCL20, UTS2B, IL16, EFNB1, RELN, CSF3, CCL4L1, COL9A3, LRPAP1, CCL24, CGN, TNFSF12, SIRPA, SCGB3A1, VEGFD, NAMPT, TFPI, ADAM11, TIGIT, ANGPT1, VEGFB, POSTN, OMG, AGRP, DSC2, AZGP1, CD55, MIA, CD244, CADM3, VTN, SEMA7A, L1CAM, PTN, JAML, TNC, MYL9, GH1, IL17A, CCL13, NPY, GIP, LRFN5, KITLG, CFH, CYTL1, WNT9B, FAM3C, CD14, MMRN2, TGFB2, IL17B, TAC1, IL38, UCN3, KIR3DS1, ANPEP, PLAU, CCL2, COL1A2, F11, OSM, APELA, WNT5A, GDF15, RAET1G, FGF19, ARF1, XCL1, APLN, GPI, QRFP, CCL8, DHH, FGF1, TNFSF18, CD200R1, CGA, SEMA3B, LCN1, TNFSF13B, LGI4, SPON1, CCL19, CTHRC1, EPGN, APOE, NELL2, PRG4, WNT3A, SST, SELE, MYOC, DLK1, BAG6, TG, IHH, SERPING1, ADAM17, CCN2, CCL3, AMELY, ASIP, NXPH3, IL33, RTN4, FGF9, PROK2, HLA-E, KNG1, TNFSF4, TNFSF9, REN, CCL15, TGFB3, LTBP3, SEMA6D, CD160, ARTN, ADAM2, DCN, IGFL1, IL1RN, SCGB3A2, DEFB106A, IL3, ADAM12, CDH1, MUC2, CXCL10, PLA2G10, PTH, CD52, MICA, NTS, IAPP, MFNG, HLA-G, IL6, MADCAM1, IL4, CD99, ADAM23, RAET1E, FN1, CD58, FGF3, PLAT, CGB3, PGF, IFNL1, PMCH, CLEC2D, HSP90AA1, GNAI2, DLL3, TOR2A, TAC4, GUCA2B, ANGPT4, EPO, ANGPTL2, LTA, PGLYRP1, CFP, F9, IL17F, WNT2B, CSH1, F11R, FAM3D, SPON2, FGA, IL2, IFNW1, BTLA, VWF, CXCL17, CEL, CRP, ADGRE5, FGF23, WNT10B, APOD, DAG1, IL15, PSPN, COL1A1, CX3CL1, RSPO2, SEMA6B, HAS2, CD2, MMP7, JAM2, AGT, TIMP3, GDF1, C3, GNRH1, ANGPT2, NCAM1, GAS6, NLGN1, COL8A1, SERPINE2, APP, THPO, GDF9, SCGB1A1, MSMP, IFNA1, CRLF1, C4A, EFNA1, CD59, FGF21, RLN1, NID1, RSPO3, DEFB4B, OXT, ANXA2, CALCB, DSG1, LAMC2, TSHB, CLEC11A, SIRPB2, C4B, ZG16B, LGI2, HLA-B, CLCF1, XCL2, IL13, SHH, CCL3L1, HEBP1, INSL5, GNAS, MELTF, IL12A, BMP8A, LRRC4B, PTPRZ1, NTN3, ENAM, DEFB103A, NECTIN4, ULBP3, INHBC, BMP15, FLT3LG, B2M, CCN4, SIRPG, CEACAM5, CLEC4G, PTMA, THBS2, WNT11, FNDC5, GDF5, TGFA, ORM1, NTN4, PENK, NPFF, PRND, PLA2G2A, ICAM3, COL11A1, RPH3A, HLA-C, YBX1, UTS2, IL23A, LAMB1, HBEGF, PROC, CD5L, ADM, TFF2, CALCA, FCER2, SFRP1, PROS1, CCL4, GCG, GDF3, WNT2, PCSK9, INHBB, F10, RARRES2, COL4A6, LY86, FBN1, MATN1, INSL3, HAVCR1, NLGN4X, SERPINF1, FGG, HRG, NDP, PTPRK, CXCL2, ICAM5, ICAM4, AMBN, LAMA1, AREG, BGN, WNT7A, BMP2, JAG2, ANGPTL1, LCN2, NGF, ICAM2, SPP1, CCL21, FGB, TAC3, DLL1, IL27, MMP9, FGF4, CCL3L3, SFTPA2, FGF8, DEFB1, GPHB5, NPVF, C1QA, CORT, PTHLH, GNRH2, GUCA2A, LIPC, ADAM28, SERTAD1, PSEN1, COL4A1, CD84, PIP, ALCAM, TGM2, COL5A2, RAET1L, IGF2, IL7, PSAP, GPC3, HLA-A, F12, EFNA5, AVP, IFNA14, IFNB1, SLIT2, SLITRK2, BDNF, GDF7, PPY, NTRK3, IL22, IL36A, ULBP1, SEMA3G, TAFA4, ALKAL2, FGF20, ANXA1, LRFN3, CEACAM6, IL12B, DNAJB11, CD6, NTF3, KLRF1, KLRB1, TIMP2, ADAM15, WNT10A, NPNT, CD209, LY9, NODAL, LILRB4, FGF2, RLN3, F8, FGL1, EDIL3, IL18, THBS1, ICOS, CNTN6, COL9A1, MDK, NTNG2, CXCL6, LIF, SELPLG, NLGN3, GHRL, CNTN2, VASP, BMP5, TNFSF10, SLAMF6, PDYN, SEMA3C, CXCL14, CXCL12, CD9, RSPO4, CD1D, BMP10, EDN3, NMS, COL18A1, FCN2, NXPH1, NPPB, IL26, NID2, A2M, CD226, TNFSF13, WNT7B, AFDN, VEGFC, NTNG1, SFTPA1, MMP2, SIGLEC1, SCT, TIMD4, DEFB103B, PROK1, LIPH, HMGB1, IL9, PDGFC, VCAM1, IGSF11, ANOS1, IL19, CCL18, ENHO, SEMA3E, CD86, UCN, MUC7, WNT8A, LAMA5, HCRT, IL1A, DLK2, IL34, COL4A3, CNTF, IGFBP4, IFNA13, COL3A1, CD22, FGF18, TNFSF8, JAG1, FGF16, PVR, COL9A2, LGI3, CNTN4, TGFB1, EGF, C1QTNF1, LGALS3, IFNA6, F2, MRC1, PRLH, EFNA4, SEMA4C, CSF1, CTF1, SPINK1, COL5A3, SEMA3D, VIP, CD40LG

Column: 41467_2020_18873_MOESM4_ESM.xlsx-literature_support-Receptor_gene_symbol; 41467_2020_18873_MOESM4_ESM.xlsx-literature_support-Receptor_HGNC_ID
Caption: To facilitate the exploration of intercellular interactions, in 20**1**  Supplementary Data 1
Genes (690): DIP2A, GFRA3, QRFPR, APP, CSPG4, GHRHR, SLAMF6, JAML, ICOS, CAV1, PLGRKT, EPHA5, ITGA3, NEO1, FZD8, TLR5, BAMBI, CD38, PECAM1, CD33, GPC4, COL13A1, CD6, EPHA4, ITGAD, EDNRA, JAM3, PTPRS, CD81, NTSR1, PHEX, ITGA2, ROBO4, KIR2DL1, CD200R1L, CADM1, CD44, PTPRG, CANX, BDKRB1, EPHA8, NOTCH2, F2RL1, CXCR1, CX3CR1, TSHR, HCRTR1, CHRNA7, EDA2R, SSTR2, ADRB2, PTPRZ1, EPCAM, PROKR2, ACVR2A, HHIP, ITGA8, CD69, NRXN2, IL17RA, CD19, LILRB1, DDR2, IL33R, FCGR1A, TRHR, TGFBR2, RTN4RL1, EFNB1, F2R, KLRB1, SDC1, SORCS3, ADCYAP1R1, ASGR2, STRA6, ABCA1, IL5RA, GP9, IL9R, CMKLR1, CSF1R, ITGAV, PLXNB1, CD55, JMJD6, FGFR2, RPSA, TNFRSF4, CRHR1, FPR2, CKAP4, SIGLEC9, ENG, IL18R1, ROR2, LRRC4, TNFRSF10B, ACVR2B, MAG, ITGA1, TREM2, IL7R, AVPR1A, ENO1, TGFBR1, KIR2DL3, CRLF1, TACR3, ROBO2, FGFR4, VTCN1, SSTR5, SIGLEC5, IL2RG, ITGA9, PLG, FZD2, CLEC2D, DDR1, CNTN1, EPOR, ITGA11, CCR2, LAIR1, CD226, ITGAX, LAG3, IL23R, GP1BA, KL, PRLR, PTH2R, PLSCR1, VIPR2, ITGB2, IL1RAPL1, CD274, EPHA7, UNC5B, ITGA2B, PLAUR, F11R, TSPAN1, GPR75, GFRA2, NOTCH1, KIT, HAVCR2, KIR3DL1, RXFP1, PTGDR, EPHA3, PVRIG, LRP6, FSHR, IL20RA, IL2RB, DSG4, GPR19, KLRF2, TFR2, SSTR3, IL10RA, GPR37, MCAM, TNFRSF18, CD96, NPSR1, KLRD1, LINGO1, NCAM1, TNFRSF11A, GFRA4, PITPNM3, ICAM3, FLOT1, CD28, TNFRSF10A, HLA-F, CLEC14A, XCR1, PLXNB3, PTCH2, ACVR1, CCR1, CD248, OPRK1, OPRL1, EPHA6, NPR3, SMO, NPY2R, CD209, ZNRF3, ADIPOR2, GRM1, CD48, NPY4R, SCARF1, CXADR, ADIPOR1, KLRC2, EPHB3, VASN, MAS1, NPR2, MET, AGR2, FLT4, DSC3, KCNJ10, KREMEN1, EDNRB, NOTCH4, CLEC1B, ITGB6, UNC5A, AGTR1, PLXNA4, ITGB1, CD72, IL36R, IL22RA2, EPHB4, KREMEN2, ACVR1C, APLP2, CD4, GPC5, DSC1, PDGFRB, MC3R, CLEC4M, CRLF3, SLC40A1, SELL, CHL1, TNFRSF8, CD320, KLRF1, MTNR1A, CALCR, CD22, MERTK, STX1A, CD200, OSMR, CXCR4, KLRK1, IL20RB, CD5, PLXNB2, CSF3R, LTK, BTLA, GRPR, CCR8, ACKR4, CCR5, CFC1, OXTR, ATRN, RET, GP6, CALCRL, FZD3, CD86, BOC, NOTCH3, IL18RAP, KIR2DL4, RXFP4, KLB, CRTAM, TEK, CEACAM1, TLR6, THY1, IL3RA, THBD, PTPRK, NGFR, FAP, RAMP1, PTPRD, ACKR2, HMMR, SSTR1, LPAR1, TNFRSF13B, SCTR, TNFRSF11B, RXFP3, ADAM23, SCN5A, PILRB, LRP5, ERBB2, HCRTR2, TNFRSF10D, IL15RA, IL22RA1, SLAMF7, GFRAL, NMUR1, IL4R, ITGA5, CD47, CD300LB, CD1B, EDAR, KIR3DL2, LPAR3, NT5E, CD1A, ADGRL1, LGR4, CD84, ASGR1, ADGRG1, TNFRSF21, LSR, BCAM, CD53, OLR1, CEACAM8, HJV, TNFRSF10C, SLC16A1, AVPR1B, LAMP1, SIGLEC1, KLRG1, ADGRE5, TIGIT, ERBB4, CR1, CD74, CFC1B, C5AR2, NECTIN2, IFNGR2, TIE1, ITGB5, RHBDL2, IL6R, KEL, ITGA6, ADRA2B, CCRL2, IFNLR1, FZD10, GPR151, CNTNAP2, GNRHR, FLT1, ITGB3, CSF2RB, FPR1, PTPRJ, DCBLD2, CXCR5, TNFRSF17, PTPRM, FZD5, MUSK, PLXNA1, IL21R, MMP24, CCR7, ROBO3, HRH4, PLXND1, PLXNA3, FZD4, GPR37L1, SDC4, ALK, MST1R, CXCR3, ADORA2B, CD200R1, PLA2R1, BEX3, ITGAL, CMKLR2, TNFRSF9, PLXNC1, KCNJ15, KDR, TNFRSF12A, CD36, LEPR, NECTIN3, S1PR2, CNTFR, APLNR, SIRPG, TNFRSF13C, NTRK1, ROR1, ADORA1, NRCAM, IL1R1, SDC3, GPR35, CD7, CCR3, CSF2RA, FZD7, VLDLR, ITGB4, IGF1R, CTLA4, LRFN5, IL17RB, MC1R, TYROBP, BMPR1A, MPL, GPC1, IFNGR1, LRP1, CD40, EPHB2, TNFRSF6B, GLP1R, KIR2DS4, UTS2R, ICOSLG, ATP1A3, TREM1, SSTR4, IGF2R, ACKR3, CD8A, NPY1R, SDC2, CXCR6, CD160, NMBR, P2RY14, SCN8A, TNFRSF1A, PTPRB, IL11RA, PDGFRA, AVPR2, IFNAR2, DCHS1, GHSR, FGFRL1, DAG1, LHCGR, LRP4, ALCAM, TACR1, PROKR1, FGFR3, OGFR, TMEM67, EGFR, CDH7, NPFFR1, NPBWR2, MCHR1, MTNR1B, FGFR1, LIFR, LAMA4, CD244, TACR2, FZD9, APCDD1, AMHR2, F2RL3, TGFBR3, HTR2C, ATP6AP2, SPN, TNFRSF25, CCKAR, CD2, GRM5, GLP2R, IGFLR1, ADAM22, NCR2, CD79A, SCARB1, TNFRSF14, FZD6, BMPR1B, PVR, GRIN2D, TMIGD2, NRXN3, IL1RAP, SELE, IL12RB2, INSR, NRXN1, NRP2, PLXDC2, LRFN3, CCR9, MRGPRX1, PLD2, MRC1, PLXDC1, EPHB1, NPFFR2, CD46, PTPRC, CRIPTO, RAMP3, GALR2, AMFR, LDLR, LRP2, RTN4R, IL1R2, PDCD1, MARCO, GUCY2D, IL17RC, LMBR1L, PLXNA2, ITGA4, ITGB7, BRS3, PTK7, PTCH1, IL13RA2, ITGA7, CADM3, RNF43, PLSCR4, PILRA, TBXA2R, NCSTN, TYRO3, IL17RE, DSG3, NTRK3, FZD1, LTBR, ITGA10, UNC5C, NMUR2, MLNR, FLT3, TFRC, LY9, PRLHR, CFTR, PROCR, PTPRF, MC4R, CR2, NCR1, CCR6, ACVRL1, LILRA3, MRGPRX2, CXCR2, AGTR2, NTRK2, TLR2, ROBO1, C5AR1, SORL1, CD27, ITGAE, ITGAM, RTN4RL2, DSG2, GAS1, ST14, GCGR, OPRM1, PRTG, TNFRSF19, VSIR, P2RY12, GHR, GPR135, AR, EPHA2, CHRM3, LPAR2, NCR3, NPBWR1, LAMP2, ART1, CNTNAP1, LILRB2, SORT1, OPRD1, ATP5F1B, CD9, CD151, SLC16A7, BMPR2, ACVR1B, NECTIN1, RGMB, VIPR1, CRLF2, UNC5D, F2RL2, GPR39, MC5R, LILRA4, NPY5R, CD1D, CCR4, PTH1R, MCHR2, CD82, GFRA1, CD93, IL31RA, LRRC4C, ADAM11, ADCY1, IL2RA, CD63, C3AR1, ADRA2A, BDKRB2, CD80, FAS, IFNAR1, GUCY2C, IL13RA1, SIGLEC10, LPAR4, IL27RA, GIPR, L1CAM, NRP1, EPHA1, IL12RB1, EPHB6, TLR4, MC2R, NPR1, CD180, NECTIN4, CCKBR, CD163, CCR10, CLEC2B, RAMP2, DPP4, CNR1, SELP, HAVCR1, GALR3, TNFRSF1B, LGR5, JAM2, PTGDR2, DYSF, IL6ST, GALR1, GPIHBP1, RXFP2, LRP8, IL10RB, DCC, LRP11, KISS1R, DSG1, F3, ERBB3, NTSR2, RYK, CDON, SIRPA, FPR3, ITGB8, SLAMF1, AXL, KLRC1, CRHR2, LGR6, ACKR1

Column: 41467_2020_18873_MOESM4_ESM.xlsx-excluded_pairs-Ligand_Approved_Symbol
Caption: To facilitate the exploration of intercellular interactions, in 20**1**  Supplementary Data 1
Genes (208): EFNB2, AFDN, TFF1, AGT, GNB3, MFAP2, AMH, SYTL3, FGF13, GDF10, GJC3, MBL2, GJC2, VCAN, BST1, HRAS, FGA, PSAP, WNT5A, FGF16, SEMA4F, NPY, ADM, PON2, TGFB1, RIPK1, COL2A1, GDF9, FADD, SPP1, CCL22, SAA1, VCAM1, WNT5B, GPR25, CSH2, IL1B, SERPINA7, DAG1, TNFSF9, IL18, SHBG, ASGR2, IL6, TNFSF12, CD34, SELP, ADAM17, GJB1, CXCL6, MFAP5, IL24, CDH1, EFNA1, LGALS8, TNC, ICAM4, SEMA4A, F11R, ADA, TNFSF4, FGF21, INSL3, IL12A, CUBN, EFNA3, CXCL9, GDF11, MMP1, HSPG2, FGF11, GNAS, CEACAM1, CCL23, KRTAP4-12, SPINK1, ITIH2, GSTP1, INHBE, CRIPTO, KNG1, CCL14, IL36G, RIMS2, VIP, BMP2, TIGIT, DPP4, CKLF, EGFR, PRSS23, COL4A4, GNAI2, TIMP3, GDF1, NECTIN1, AREG, PTN, IL36B, CCL5, LIN7C, PTPN6, IL16, GJA1, ADAM10, CCL26, F12, KITLG, OLFM2, RIMS1, NRG1, PVR, GJC1, NCAM1, INHBC, FBLN2, CD55, LTA, GDF3, FYN, ADAM2, CCL13, CCL24, CCN2, BMP4, CCL18, TNF, FSHR, IL2, IL37, SHANK1, OBP2A, MSTN, SYK, TP53, CXCL2, EDIL3, CCL3, FCRL4, GHRL, IL38, PIGF, ADRB2, INSL6, CXCL17, GJA4, PDAP1, ICAM1, ACE, EFNA2, CCL11, NPR1, CXCL11, HLA-C, C1QTNF5, CGA, FGFR2, FGF7, PPBP, SCGB1A1, C1QA, EFNA4, COL1A1, ITGB3BP, FGF12, FGF14, TXLNA, WNT1, LAMA1, CDH11, IDE, INS, CEACAM6, LGALS3, SORBS1, CEACAM5, PTPRJ, NECTIN2, SEMA3E, CRH, CALR, SPINT1, VEGFA, CDH13, CXCL12, CSF3, PDGFC, LRP1B, ROR1, B2M, YARS1, BMP5, IGF1, COL1A2, FN1, EFNA5, EFEMP2, TYROBP, MIF, BDNF, THBS1, PTF1A, FGF23, KLK3, BMP3, IGF2, MDK, CSF2

Column: 41467_2020_18873_MOESM4_ESM.xlsx-excluded_pairs-Receptor_Approved_Symbol
Caption: To facilitate the exploration of intercellular interactions, in 20**1**  Supplementary Data 1
Genes (206): FPR1, BDNF, SDC1, EPHB2, OR1G1, FZD5, ADGRL2, NAMPT, NRXN1, ITGB3, ACKR1, ACKR4, IL2RG, FCGR2A, PHEX, HLA-A, IDE, CCR4, KLRK1, NRP1, CDH5, IL36R, IL1RAPL1, CR1, SLC16A2, PLSCR4, CLDN4, ITGA4, FZD9, FAM3C, CACNA1C, ADGRB2, CNTFR, IL1RAPL2, TNFRSF10D, PRLHR, FZD10, CD177, HRH1, COPA, CCR5, NRSN1, TGFB1, CSF1R, TLR9, CEACAM1, MC2R, FXYD6, CAV1, PYY, SPN, CDH13, ENPEP, EGFR, ITGB5, ABCA1, RHAG, CD9, ROBO2, FGFR3, ERG28, STX1A, TNF, CDH11, MC4R, FZD1, LAMB2, LAMC2, RIPK1, ERBB4, MSN, EPO, FGFR2, ITGB2, GJB1, CD300LF, TREM1, S1PR1, AGTR2, CLDN2, NGF, FZD3, CHRM1, MFRP, BEX3, FGFR1, FAS, FLT1, NRP2, ACVR1B, ACKR5, LINGO1, GRIN2D, ORAI2, LRP2, PTPRU, CRIPTO, IAPP, CX3CR1, EPHA10, NECTIN1, KCNA3, CELSR1, LTBR, CD93, IL37, KCNJ4, KCND2, PTGIR, HLA-C, EPOR, TSHR, INSR, FZD6, AXL, FCRL4, EPHB1, EFNA3, ITGA3, HLA-B, CD44, HFE, CD34, PLXNB3, GRIN2C, LAMC1, STX3, EZR, LMBR1L, RETN, GHRHR, CCR1, ST14, KCND1, ADORA1, PTPRK, TMPRSS6, CXCR4, ACVR2B, GJA1, CALCR, PDGFRB, TGFBR1, CD36, DRD2, ACKR2, TLR2, HTR6, TRAF2, ITGA5, VIP, NT5E, ADRB2, ADRB3, LAMA2, STX4, AQP1, IL18R1, DPP4, THY1, INHBE, SDC2, ADAM17, PTPRF, NECTIN3, NOTCH1, CATSPER1, CXCR1, SLC37A1, ACVR2A, LAMB1, GJC3, CDH10, LRP6, FGFR4, HTR2A, NRXN3, FZD7, RXFP1, FCER1A, ITGAV, SIGIRR, KDR, GJC1, TFF1, CLEC12A, DDR1, BMPR1A, LRP5, VEGFB, GPR35, TMEM222, ACVR1C, GJA4, SELL, NCAM1, PLAUR, NRXN2, TNFRSF25, ITGA2B, SDC4, NGFR, ACVR1, GJC2, PRLR, CD28

Column: 41467_2020_18873_MOESM4_ESM.xlsx-excluded_pairs-HGNC_L
Caption: To facilitate the exploration of intercellular interactions, in 20**1**  Supplementary Data 1
Genes (239): CEACAM5, CXCL17, TNF, CRH, CKLF, ADORA2A, GSTP1, FGF7, PIGF, CXCL9, FGF23, TNFRSF1A, ADA, INSL3, IL36B, CDH1, CSHL1, SPP1, AGT, EDIL3, PF4, ACVR2A, CXCL2, LEFTY2, YARS1, BMP2, RIMS2, INHBE, IL12A, IL36G, COL4A4, DAG1, IL2, GJC2, MFAP2, GJC3, CCN2, FGFR2, ADAM2, CD55, LIN7C, ADAM10, KNG1, GJA1, FYN, IL6, EFNA3, HLA-E, CCL14, ACE, MTNR1B, EFNB2, CXCL11, SPINT1, RIPK1, SORBS1, FGF12, ICAM4, PRSS23, CUBN, TIGIT, COL1A2, CD34, TFF1, AMH, CSF2, ITIH2, AREG, CLEC2D, PPBP, FGF14, TNFSF4, CCL22, RIMS1, INHBC, VCAN, CCL23, IL1RAPL1, FGF16, KRTAP4-12, PSAP, HRAS, OBP2A, PTPRJ, CCL26, NPPB, SYTL3, BMP4, AVPR1A, FCRL4, BMP3, FSHR, ICAM1, WNT1, TYROBP, CSF3, SEMA3E, FN1, EFNA1, EFNA4, KIR3DL1, BMP5, CXCL10, TXLNA, THBS1, C1QA, IL16, LAMA1, HSPG2, IL18, ACVR2B, NPR1, PTPN6, HLA-C, ROR1, FGA, F12, GNAS, INSL6, TNFSF13B, FAS, NECTIN1, COL2A1, CCL24, CDH13, SHBG, GPR25, SEMA4A, VEGFA, SCGB3A1, GDF10, GDF3, ITGB3BP, CCL3, CDH11, PROKR2, SELP, VIP, CCL18, FADD, PVR, EFEMP2, B2M, CCN3, CEACAM1, GJC1, IL37, CSH2, CGA, GDF9, IDE, NGFR, GHRL, MIF, BST1, KITLG, CCL13, ASGR2, CEACAM6, KLK3, ADAM17, CD96, IL1B, PDAP1, TNFSF12, TNFSF9, FGF13, TNFRSF10B, PTN, CCL11, MFAP5, GNAI2, IGF2, MBL2, LTA, LEFTY1, IGF1, ADM, F11R, CXCL12, GJB1, NRG1, MMP1, DPP4, KIR2DL1, SAA1, OLFM2, GNB3, KIR3DL2, FGF11, MSTN, TTR, CALR, PON2, GJA4, AFDN, WNT5B, CCL5, NCAM1, EGFR, ENTPD1, PDGFC, VCAM1, COL1A1, TP53, C1QTNF5, ADCYAP1, NECTIN2, LRP1B, FBLN2, FGF21, SORT1, SYK, TNC, GDF11, GCG, TIMP3, MDK, IL38, SEMA4F, EFNA5, SERPINA7, ADRB2, CXCL6, INS, SCGB1A1, BDNF, PTHLH, TGFB1, NPY, CRIPTO, LGALS8, EFNA2, IL24, SHANK1, LGALS3, SPINK1, GDF1, WNT5A

Column: 41467_2020_18873_MOESM4_ESM.xlsx-excluded_pairs-HGNC_R
Caption: To facilitate the exploration of intercellular interactions, in 20**1**  Supplementary Data 1
Genes (226): FZD7, EPHB1, CD9, SELP, ROBO2, CXCR4, CD300LF, CD177, HLA-A, SPN, ADGRB2, PDGFRB, TFF1, CD40, EPOR, OR1G1, CNTFR, NRXN1, GHRHR, TREM1, AGTR2, ITGA3, GPR37L1, GJB1, FGFR3, FZD10, TNFRSF14, TNFSF10, PTGIR, ERG28, TNF, TRAF2, KCND2, IL2RG, CDH10, ITGA4, TLR2, SDC2, EPHB2, RETN, CGA, SLC37A1, PLSCR4, ITGA5, ACVR1B, CCR5, ITGB5, GJA4, FAS, STX1A, ACKR2, EZR, LMBR1L, NGFR, INSR, GRIN2C, FCGR2A, CSF1R, EPO, NOTCH1, CLEC12A, ITGB2, FASLG, HTR6, ADORA3, GJC3, IDE, ACKR4, TMPRSS6, ADAM17, PTPRU, KCNJ4, ENPEP, ITGA2B, MC4R, DPP4, IL1RAPL2, CCR1, HFE, GJA1, FPR1, PRLR, DRD2, S1PR1, KDR, BDNF, MSN, VEGFB, FGFR4, NRP2, STX4, ADIPOQ, CD28, KLRK1, CD36, CDH11, SLC16A2, ADORA2A, TNFRSF25, NRXN2, IL37, NRP1, TLR9, GPR35, PTPRK, PYY, TGFBR1, CATSPER1, LAMA2, MFRP, NCAM1, CLDN4, GRIN2D, NPPC, THY1, CXCR1, FZD3, CALCR, IAPP, LAMC1, ITGAV, FZD9, CX3CR1, MC2R, ITGB3, AXL, PLAUR, ACVR1, FZD1, RXFP1, PRLHR, LAMB1, AGER, LAMC2, ACVR2B, EGFR, FZD5, ADORA1, LTBR, NRSN1, CD44, EFNA3, IL1RAPL1, COPA, BEX3, NGF, TNFRSF10D, ORAI2, TBXA2R, RIPK1, CD93, PTGER3, FLT4, CRIPTO, TMEM222, LRP5, LRP6, SDC4, VIP, TGFB1, INHBE, CDH5, FXYD6, KCNA3, BMPR1A, NECTIN1, CDH13, STX3, CAV1, CHRM1, PLXNB3, ABCA1, HLA-C, ACKR1, SELL, IL18R1, SDC1, FCRL4, KCND1, NAMPT, MS4A4A, ACVR2A, EPHA10, SIGIRR, TTR, FGFR1, ADORA2B, CELSR1, HRH1, FLT1, LAMB2, NRXN3, GJC1, CACNA1C, GJC2, ADRB3, CR1, LRP2, KIR2DL3, ADRB2, FZD6, NT5E, RHAG, PTPRF, CEACAM1, CCR4, AQP1, DDR1, NECTIN3, PHEX, CLDN2, HLA-B, NOTCH2, ACVR1C, CD34, ST14, ACKR5, ERBB4, ADGRL2, LINGO1, HTR2A, IL36R, TSHR, FCER1A, FGFR2, FAM3C

Column: 41467_2020_18873_MOESM13_ESM.xlsx-Sheet1-Ligand_symbol
Caption: Supplementary Data 10
Genes (119): ULBP2, CD84, TNFRSF14, B2M, HLA-A, CD58, TNFSF14, CFP, VCAM1, SERPING1, GZMB, TIMP1, LIPC, IL1RN, ICAM3, RTN4, FASLG, CD99, PSAP, CD47, CD14, CD55, CXCL8, HLA-B, HLA-G, HLA-C, PLTP, CD209, MICA, CXCL14, TNFSF10, TOR2A, ANXA2, MIF, PTPRC, LTA, TNF, LTB, MYL9, PECAM1, CLEC2D, SLAMF6, SERPINE1, CLEC2B, CCL20, SERPINA1, GNAS, LTBP3, KLRF1, TNFSF12, F13A1, DCN, C1QB, A2M, GNAI2, CD226, CCL5, HEBP1, TIMP2, BSG, SERPINE2, SLAMF7, TNFSF9, CD48, CLEC11A, TGFB1, PLAU, LGALS1, SEMA3D, ADGRE5, MRC1, CD160, LRPAP1, CD96, TIGIT, PVR, SEMA3B, MMP9, SEMA4D, CD244, VIM, LGALS9, SIRPG, CD59, SEMA6B, CALR, VEGFB, MFNG, IL27, CD38, SPP1, IL1B, ADAM17, CSF1, RPS19, CIRBP, KLRB1, HMGB1, BAG6, ICAM1, VCAN, ANOS1, LGALS3BP, HLA-F, FN1, CD2, LILRB4, IL18, GRN, APOE, ICAM2, NECTIN4, ADAM28, HLA-E, PSEN1, COL18A1, ANXA1, PTDSS1, JAG2

Column: 41467_2020_18873_MOESM13_ESM.xlsx-Sheet1-Receptor_symbol
Caption: Supplementary Data 10
Genes (106): TREM1, TGFBR1, SLC16A7, CLEC2B, ITGAM, NCSTN, S1PR2, JMJD6, TNFRSF1B, ICAM3, IL1R2, ADRB2, F2R, TNFRSF9, PILRA, CD226, PLXNB2, PTGDR, PVR, LRP1, SPN, KIR3DL1, MRC1, TLR2, ITGAX, HLA-F, NOTCH2, CD55, NOTCH4, SLAMF6, TGFBR2, LAIR1, ITGA5, CD160, TNFRSF10A, PVRIG, KIR2DL4, IGF2R, NECTIN4, C5AR1, HAVCR2, VLDLR, ITGAL, KLRC2, SIRPG, ITGA4, CD74, KLRK1, SDC2, FPR3, PTPRC, ITGAD, LTBR, PLAUR, CD2, TNFRSF14, KIR2DL3, ITGB2, IL18R1, CD84, ITGA10, APLP2, CD244, NCR1, CD63, KIR3DL2, LDLR, CD47, KLRB1, SLAMF7, KIR2DL1, NCR3, CXCR4, CLEC2D, CD163, CANX, ADGRE5, ITGB7, CD69, ATP5F1B, CD40, ITGB5, IL27RA, TIGIT, CD209, PECAM1, FAS, PLXNA2, FPR1, KLRC1, KLRF1, ITGB1, CD48, LILRB1, CD72, CD44, ABCA1, SORL1, CD96, KLRD1, CSF1R, CXCR3, TNFRSF1A, CD38, PILRB, NRP1
